Paper: PMC13545394
Gene lists read by software from the paper's tables and supplementary files (Rummagene). Names were converted to human gene symbols, whatever the organism studied; row order is not kept.

Column: mmc1.pdf-6-TMEM43
Genes (5): DSG2, DES, RYR2, PKP2, DSP
